Paper: PMC7937752
Gene lists read by software from the paper's tables and supplementary files (Rummagene). Names were converted to human gene symbols, whatever the organism studied; row order is not kept.

Column: mmc1.doc-1-Gene_Symbol
Caption: Supplementary Table 1
Genes (58): MYL1 PTPN12 CENPT CRYAB COL12A1 COL1A2 DHX30 PTGES2 NEFM PDLIM4 ACAD9 MRPL37 SCLY NDUFB9 SMYD4 OBSCN PPM1J RBP4 FMOD FAR2 PON2 ALB POLH EMC1 ZYX TXN2 TPM1 TMEFF2 CDC73 ARGLU1 TTC17 FOXG1 RNF214 AS3MT RAP1GAP2 ZFYVE27 NDUFB3 AOX1 ACTB F2 SELENOS DYNC1LI1 ARL3 HRG INTS1 PLEKHF2 CD2AP CA4 NAP1L1 SYNPO THY1 HNRNPM HSP90AA1 PPTC7 MPHOSPH10 P3H1 PRMT7 SRSF2
